Paper: PMC7737267
Source: Rummagene, which extracts columns of genes from supplementary tables. Genes are given as human symbols even where the study used another organism, and not in the table's order.

Column: 13287_2020_Article_2069.nxml--Genes
Caption: Gemini Singapore Science Park II, Singapore used in this study are listed in Table **1**  Forward and reverse primers for qRT-PCRNESReverseMAP-2TUBB3SOX1PAX6GAPDH
Genes (5): PAX6, GAPDH, NES, TUBB3, SOX1
